Gene lists read by software from the paper's tables and supplementary files (Rummagene). Names were converted to human gene symbols, whatever the organism studied; row order is not kept.

Genes (2188): CUZD1 MALSU1 PNMA8B HK1 SLC43A3 VPS26B PLEKHG1 PSME1 SYCE3 VAV2 FAM229B PSPH CADM1 COX6B1 PRRX2 RAB15 GSE1 ARHGEF4 WNK3 MAOA MTRES1 HLA-F BBC3 IL10RA COQ2 FN1 MLYCD MON1A BBS2 IQCE OGFOD3 BLVRA KAT6B PCDHGB2 BBS7 ZNF644 MTCH2 KIDINS220 GUCY1A2 SHISA9 CCPG1 NRP2 CLMP SLIT3 GOT2 PON2 C1orf198 CDKN2C ROCK2 HPS1 ARFIP1 ADSS2 RAB40B ALDH5A1 CDK20 SOS1 TENM4 MPHOSPH6 GATB GLI2 EPDR1 IFNAR2 CAPN10 PRRC2C CHI3L1 LCA5L VSTM1 STRADB FAF2 COPS7A ACAP2 STK40 WBP1L FGD6 PML ANKRD13A ALDH3A1 RGPD6 MRPS25 RPS29 AUTS2 NPAT PRC1 HNRNPUL2 AGO2 STK32B TUSC1 SDHC CLN5 KHSRP TENM2 BEGAIN DZIP1L SYPL2 DTWD1 B4GALT5 PTPN12 KCNIP1 WNT3 MAOB NDUFA9 TNFSF13B ZNF267 BDKRB1 GJB2 RARRES1 EIF4E CIB2 ATG4C TPPP SELPLG PSMG3 DNAJB14 NHP2 ARPP21 UQCC2 SPATA13 AVL9 MXRA7 CCND2 NXN CCT7 PRDM8 IRF2BPL BTF3 SDHAF1 CRYBG3 TSHZ2 NDP PRXL2C SERPINF1 SLC1A3 LMCD1 THBS2 DGKD ELAC1 BHLHE40 BGN TWIST1 MFSD2A NUMBL TFDP2 PTPRU THRB ENTPD1 ATXN3 SSBP2 SCAMP2 BDKRB2 PSMB10 RNF14 PCDHB7 RASL12 TP53I11 SPARC TRAK2 FAM156B ZNF395 CLINT1 NBPF9 SPIN3 STX16 TCTN1 TASOR2 NAP1L2 PRELID1 AUNIP ATP5PB BAZ2B RBFOX2 DAB2IP AGBL5 COL5A2 GCNT4 TIAM1 FAM133A PPP2R2B FAM43B TSN RTKN2 RCN1 PLK3 LYNX1 PIP4K2A EN1 ABCB1 DOCK7 NUP210 ZNF714 MRTO4 HSPH1 PBX2 ZNF497 BLACAT1 FBL ZNF227 CYB5D2 SENP5 UGCG RASSF4 NHERF2 RBM12B ATXN1 SDHB BMP4 ARHGDIA ICE1 NCOA1 GABBR1 WASF2 BTBD19 MANBA RPL18 IGFBP7 ADAM19 TANGO6 GSPT1 SETD1A PLEKHA4 KDM5A FOSL2 NUPR1 TMEM267 GAP43 RAB10 DDR2 TFAP2A EN2 SERPING1 PPP2R5A MND1 RPS19 SNRNP200 PALM NPAS3 ACADM SYNJ2BP SRGAP3 GABPB1 PIGA RRP1B TNS2 MRPS6 XPO1 TJP1 AGGF1 IDH3B PAMR1 EFHD1 TLR4 P4HA1 RGS9 CALM2 GAPDH SLC35F6 GNPDA1 PDPN PALS2 MORN4 RAMP1 PABPC4L MICOS10 MPV17L TRIOBP APLN YLPM1 CNKSR2 PAX8 TPRKB CSK PLCG1 KLHDC8A DCC CSF1 TCEA1 SERPINE1 BIN1 RAPH1 MT3 ANTXR1 ARHGAP9 GUCY1B1 IFT74 SMOX MCAM MAST4 SH3BP2 NUDT10 CARD9 TSPAN18 ZNF106 KIAA1191 ALDH1A1 UACA AK3 RFFL TRAPPC2B GGACT MEGF9 SP1 LARP1 SALL1 CSNK2A2 ZNF622 COL9A1 GOLGA6L9 BRWD3 NOL3 NPHP4 TMOD1 MGME1 MSANTD3 INTU DUSP26 PPA2 ZNF431 TM7SF3 EEF1AKMT1 TNNI3K FEZ1 IER2 MINDY2 MRPS27 IL6R MRPL24 IL20RA CPVL SNRNP27 CCDC120 GMCL1 NTRK3 NDUFB4 NSA2 TMED2 LOXL1 UQCRFS1 EEF1A2 INSR MINAR1 GRID1 CCDC186 QSER1 CCT8 MAGOHB GIGYF2 SPOPL VDAC1 PCDH19 PCDH18 DUS1L NPM1 CLCN3 LRRFIP1 NKD2 TERF2 PJA2 L3MBTL1 SYNJ1 SLC25A36 CBX1 CHCHD2 POLE3 PIGG CDC5L ARL6IP5 HIGD1A UFSP2 UBFD1 NUDT11 GOLPH3 ZNF423 RBBP5 ARRDC4 POLE SKIC2 TMEM161A SLC52A1 RIN2 RTEL1 LYSMD1 CCNL1 POU2F1 CBR4 CCDC88A USF2 OTUD7A LMBR1 NOAZFP HHAT DSE SYTL2 EHMT2 CAMK2D ZMAT3 SOWAHC FASN SLFN11 RAB3GAP1 PLPP1 DCTN1 SPATS2L EIF4EBP2 HMBOX1 ERGIC1 EID2 NPDC1 FOXO1 ZNRD2 TPPP3 DUSP7 SLC7A3 ROBO3 NIN DUSP5 ATP6V1G1 ZDHHC23 CALCRL PAQR3 FBXO41 SASS6 SLCO2A1 ARID1B ARL2BP CD70 FREM1 PCYT1B CRYAB LIMS1 IQCK SLC35F1 BRI3BP PTGS2 MAML2 SLC27A3 ACSS1 RNLS PCBP4 IFITM2 SMARCD3 IGFBP3 EPHA3 UTP11 C1orf54 SH3D19 ZNF10 TMED9 CHD6 EIF4EBP1 MTRR NQO1 MTPN ABTB2 TRAPPC10 UBE2O KIAA1549L YIPF4 KIAA0040 PIPOX TEPSIN LYPLAL1 BCL2L13 VEGFA CHTF8 ADNP COQ9 DMAC2 HDAC2 BMF SYT11 ZNF584 VPS8 CIPC GALNT6 RBM24 KCNJ6 ROBO4 MTTP FADS1 MSX1 TXNIP MEF2C EID2B ETFRF1 PKD1 NDUFS5 ITGB1 DNAJB1 CCNYL1 OLFML3 ANAPC5 CENPS LMO3 FBLIM1 TMEM98 RAB14 CIAO1 TMEM41A FAM162A NEO1 ELAVL2 CEBPA DMXL2 CTSO CUL7 TUBB2A LIN7A IRX5 ILK SLC36A1 FUT9 PRSS35 MNS1 POSTN LONRF2 EML2 IQSEC1 XPO5 CPNE8 SLC35A4 PABPC1L CBFA2T2 CRLF1 PIR HNRNPAB CIITA PRICKLE2 DCAF7 TACO1 PPP1R14C PDAP1 PRTG HSPA4 AMPD2 BUB1 CENPX GALNT4 PLEKHG4B TKT BCL11A KCNMB4 CFAP97 KCNK6 PLEKHO2 NDUFS6 CXCL10 MYBL2 FOXP2 LPL ISY1 C4A LIPG SRSF9 ATP6V1B2 PRKAG1 TRMT10B RPL17 IL4R DEK CCDC14 GTF2H2 GCSH LRBA TUBB TSC22D4 SYNJ2 NEBL ARL4A KLF6 KATNB1 MTA3 DNASE1 MELTF ATP5MJ ZFP62 HS3ST3A1 NDUFAF8 CANX DENND5B LIMS2 WNT5B ANP32B GPM6A TGFBR1 TTC31 GOLGA3 CPEB2 PDLIM5 IRF2 LETM2 GYG2 CFAP263 IL6 EBAG9 COXFA4 SNX10 KCNJ3 DCXR CACNA1A ANKRD36 TUBGCP5 OXSM ELMOD1 MRPS33 CDK6 DOCK10 FREM2 FXYD5 PALMD PLAA GSTO1 INHBE RGS16 LSAMP TBC1D20 MFAP4 PDGFB FZD1 PPL ST8SIA2 ZNF436 COBL TLNRD1 TMT1B SDCCAG8 C6orf47 CCL2 SIRT2 MCFD2 KATNAL2 MREG METRNL UBE2J1 ASAP2 SYT17 POU2F2 NELFCD ITGA1 UTP4 CAMLG SPRING1 NOG MMP24 ACAT2 SYNCRIP SH2B3 HSDL2 SIPA1 STRAP TIGAR CCND1 MGAT3 CDC42EP2 NDUFS2 COPS3 XPO7 THAP11 CH25H TMEM147 PDGFRB DROSHA HR ELOB EBP NEUROD1 TRIM7 PPP1R9B ADAMTS4 KAT2B OXA1L TXN NDUFB2 PITX2 ZSCAN1 GPRC5B DARS1 ANKRD65 SNX16 ZNHIT1 MOCOS SYT12 POPDC1 BCL2L11 MCM6 MMP15 MIPOL1 TNFRSF1A LSM10 MYORG GABARAPL2 NDUFA3 FGF13 TRMT13 CACNG6 CITED1 FOXL2 EXOSC9 TNFRSF10B CARD10 PARD3 EIF3K ATN1 MRPS10 CPE SEMA7A SLC6A8 BMI1 LRP4 TBXA2R LMAN2L C4B AKT2 CIT DPF3 KCTD9 LRRC4C ABR PCSK1N GPC1 TCF7L1 PCSK1 RXRA SYK MLLT10 GRWD1 RPS6KA1 CDH2 UBQLN2 VPS4A HERC1 HDIP1 SVIL P4HTM CREB3L1 BACE2 CYFIP1 CXorf38 LYST RPS16 CLMN USP27X BPGM GRIK2 UBAC1 TOPBP1 CCT5 SELENBP1 SGCB TPM4 RAB8B IRGQ KIF11 EGF DGCR8 MAGED1 LRRIQ1 TMEM47 MAP3K11 TGM2 ICAM1 PHF20 TRIM4 COL5A3 AKAP13 TACC2 SLC44A3 H2BC21 EPHA5 STPG1 PDCD10 TMEM225B IK TAF1B RPS5 MT1X GRAMD1B ZFTA SMIM10L2A COL26A1 SLC45A1 RAD54L CX3CL1 ENPP1 TMCC3 PIK3C2B DCLRE1C ZIC5 SALL4 FABP7 CKAP2L PITX1 RPS6KA5 CROT CMTM8 ATP6AP2 FOXJ1 APCDD1 GEN1 CHRNA9 LPP PPP1R26 FDXR SIPA1L1 ARHGAP25 SCD5 NTAN1 KIF21A MAP3K7 MGAT5B ZNF766 PSMA2 RRM2B NAE1 KIN ZNF514 TCIM GRIN2B SMYD2 TXNDC15 TMEM233 ZNF268 PTPRM IFT38 SAPCD2 SLC22A23 TXNDC9 CELSR2 NDUFAF2 CCN1 CSTF3 ARVCF TOMM7 ITGAE ANTXR2 ANAPC11 UBE2G2 NGFR IL1B ZNF761 ERVK3-1 JAZF1 AFF1 BRD2 SP100 CYBC1 SRC CCDC28B PDE8A CIAPIN1 SEC14L2 SRPX2 GPD1L KRABD5 BCORL1 ADGRG1 MRPS21 THEM4 MOB3B PITPNA VPS52 MITF GALNT18 ZNF48 PKIA MIPEP RND1 TP73 SHF IFIT2 BICD1 ZMYM6 CDK12 STK38L NADSYN1 ACP6 MGST3 ZNF496 ECM1 DCTN5 VWCE LARS1 SH3RF3 TMEM39A TRAP1 USP20 UBAP1L HMGXB3 BACH1 ARMCX2 RFLNB SLC27A5 CNPY3 SOD1 NR2C2AP CEP72 PRKAG2 PRMT1 AFAP1L2 MRPS2 HNRNPA1L2 PTGIR RNASET2 SKIDA1 SENP1 CSNK2A1 RPL34 GGCX LRR1 UNC5B NUDT6 TENM1 WNT5A TRIM24 SEMA3B TMEM54 ZWILCH MTF2 GPT2 ACTG1 SDHA CD81 C8orf88 GSTM3 ISLR2 HIC1 AZGP1 TMEM231 NFE2L3 LINGO2 FLT1 WHRN ECI2 SEMA4F NCAPH ADAMTS14 CDK5RAP2 SUPT7L HIGD2A OLIG2 HECW2 CROCC CLCN4 RGL2 EYA1 ZNF331 TXNRD1 NOP2 CAVIN2 WNK1 AFDN GSTP1 PGF RHOB NPRL2 LRRK1 SLC37A1 CREBZF DCAF6 NMNAT1 CREG2 COX18 IAH1 PLAUR NOP9 LGALS8 MED6 PLXDC2 STAM2 HECA ABCF1 CLPTM1L CHRFAM7A TRIO FAM168A ABCA3 CRIPT NECTIN1 EGR3 ITPRIP KLHL2 ZNF790 C14orf132 COX4I1 PRPF3 RETREG1 COX7C GCC2 NINL TMEM59L THG1L FUT1 DEPDC7 OTULINL DPF1 CTBP1 MTREX LPCAT1 TMEM130 SIRPA CCNI MRPS18A SUB1 MYO9A LATS2 RBBP7 CRELD2 PDZRN3 RPE DDAH2 HINT1 NEK6 ERC1 PTBP2 TIMCC KIT SLK CAPS TAPBPL NIPSNAP2 TMEM214 SCG3 SAT1 SEL1L3 PKP4 NHERF1 UQCRQ TNFSF9 BCAT2 COMMD4 GDF6 ZNF428 TNFSF13 GABBR2 THOC3 TXNDC17 DNAAF11 DCTN4 BAIAP2 HMGCR ZP3 LETM1 CRB2 WDR41 NNMT ALDH3A2 FRMD5 RBFA NPR2 PTK2 SYT7 YY1 PTPN13 GLCE SLCO5A1 SPTSSA DEDD ST8SIA1 MFHAS1 MACROH2A1 CHKA NRARP HIC2 RPL17-C18orf32 ARHGEF2 CREB3L2 LRP8 SIDT2 MCRIP1 PSMB4 SEC61B KCTD14 CNDP2 BICD2 HIPK3 MRPS12 PTPRJ MDH2 SERTAD2 AIMP2 ASS1 GCAT CA11 GRB10 TCF20 CEP70 TROAP SMAD3 PRXL2A PNPO KGD4 PLPPR5 CXXC4 CIMAP3 FNIP2 EDEM3 PLCXD3 EGR2 SNRPD2 NME1 TSPYL1 SIL1 MYC PYURF RAMAC EEF1AKMT2 SULT1A3 CNR1 KCTD1 DIPK2A RAB3B KLC4 CHST8 CHMP3 STXBP6 SLC67A2 MOB1A RCHY1 SOHLH2 DHCR7 GALNT15 SRI BCCIP ZNF292 ASCC3 SUSD1 PAFAH2 TMA7 OSCAR SVBP NUDT16L1 GPS1 LEMD1 BOC PLD5 CABP7 TGFB1 HDGF ABCG1 ENC1 SYNPO ADGRL3 RGCC NEMP2 CLCN2 SRD5A1 NTNG2 IRX1 KLHL42 MED7 ARSI CFI SMS UQCRC2 ITGB4 CCL7 MAGEH1 TNFRSF9 DNM3 ARHGAP11A PPIL6 FNDC5 LRRC10B NAA15 LOXL2 ATP6V1A FBXO32 ADGRB2 STOX2 OSBPL10 RBMX LYRM1 TNNT1 DEPP1 MYH14 TRIP4 FAM120C SLC25A18 AATF PTTG1 HSPA8 ESF1 ZDHHC7 DISP2 MYLIP MOSPD2 NAT14 PANK2 TMEM120B PTPN9 MED30 ACVR1 NEUROD4 RARS1 C9orf78 POM121 HINT2 DCDC2 NDUFS4 SEC14L1 TXNL4A PHLDA3 COL6A2 KIAA1755 BZW2 IKZF5 NOP16 PPFIBP1 DUSP2 TAGLN2 ITIH5 TBCA EP400 DDB2 GAR1 RCOR2 PNMA6A PLAT NIBAN1 MTHFD2 PTPRZ1 HSBP1 POLA1 GBA1 FKBP9 VAX2 INSM1 CCZ1 ATP6V1E2 TMEM38A THOC5 MEIS2 ITGA3 PSMA5 SYPL1 LPAR1 CLDND1 MT2A MAP2K7 HCCS SLAIN1 NUP62 DTD2 TMEM74 WAPL HIVEP3 SCAMP1 NOVA1 UBE3C RPL13 PYCR1 RADIL RNF130 YWHAG SHISA6 NSG1 GPR161 CLMB NUDCD2 ENDOG NOP10 ZFAND2B COL5A1 TMOD3 PLEKHG2 DYNLT3 SLC12A6 TEAD3 RAB36 PCDH1 APOLD1 MRPL50 F3 WIPF1 FSTL1 NIP7 PTX3 ASXL3 EFNA5 OLFM1 ARL5A PARP6 SEMA4D PPM1M ZNF480 ZNF287 SEMA6B GORASP2 CHRNA3 HMSD COL11A1 CD55 PLEKHM3 SH3BP1 KIF5B UBA1 IL15RA RNF157 MYL9 IRS1 MXD4 TBCD UNC5C SFMBT2 KANK2 COL6A3 MID1 NELFE TIMM50 UBD FRG1 WAC IGF2BP2 TUFM HABP4 EIF2AK2 RASD1 PODXL GALNT7 STAMBPL1 TMEM50B SPPL2A NNT RMI1 RBPMS2 RBMS1 IARS2 SRPRB PLSCR3 UBE2H METTL17 LZTS1 DUT TUBB6 UQCR11 PRKRA CASP8AP2 CEND1 EMSY ACAT1 B4GALT7 SH3RF1 SMIM15 RNF213 KYAT1 NACC2 ALMS1 SCG2 RNF145 C1orf226 ZNF592 DNAJC9 DPH5 TOP3B DHRS7 WWC1 PDE1C SLC25A35 BBOX1 SULF2 ZNF418 ERRFI1 NXPH4 TYW5 SEZ6L2 LRRC73 RHOF HADH TMEM80 MRPL32 MRNIP SDC2 GPANK1 ACTL6A GPM6B SAP130 SYNGR1 ATP8B1 TLE3 RUMY1 TUBB4A PCYT2 SPRYD7 PSMD8 APTX CRIP1 ENPP5 PTPN14 TPRG1L PTPRA RIDA DMRTA2 ITPR2 RBM3 FIBCD1 NTN4 IGFBP2 ARFGEF3 FOCAD TPST2 TMEM221 CCDC127 STON2 HARS2 BUD23 OGA WAS NINJ1 SORL1 OXLD1 STMP1 CADM3 PNMA8C BASP1 TRAF5 MCUB PTPRG TBC1D9B DOCK6 VDAC3 GTPBP10 NHLH2 KRCC1 SMYD3 ARL6IP6 HTRA3 CHSY1 HOXD4 HLX NES CNIH1 ACLY MAF CMBL SLC29A1 GRM2 TRAF3IP2 PHRF1 SPTLC2 FAM20C PGM3 MLC1 ACOX1 COX7A2L TNIK TGFBI HECTD4 JMJD1C YPEL1 PAPSS2 FOXP4 PPM1L PPFIBP2 PLXDC1 ZCCHC3 HOXB4 ROBO1 CDH11 EI24 CMPK1 CDON PRKCZ SRSF6 PLAGL2 NDFIP1 TSPAN13 GRSF1 KATNBL1 MYO5B PPP1R18 TRIM44 MTUS1 MAB21L2 FEZ2 RNF11 RFX4 NLGN4X TNS3 ADM FNBP1 TSPAN9 DDHD2 BARD1 CYTL1 RCC1 WRAP73 KRT18 RUNX1T1 EID1 ITGA2 LTBP2 NAALAD2 ARMC10 PDIK1L CKB COA8 CLIC2 INCENP SCN3B DOCK1 ZKSCAN1 GCNT2 NUP153 MTFR1L ZNF142 RACK1 PCK1 ZC3H12B GLMP QPRT CHGB SLC41A2 CHRNB1 NAP1L3 PSMB1 DNAJA2 AFAP1 BAX PPP1R3F GPR37L1 HSPA5 TTLL12 PODN ALKAL2 HSD17B8 PLS1 LIMD1 MDM2 SLC25A23 ATAD3C SMIM1 NAPEPLD GALM RAB23 NDUFS3 GFPT1 PCDH9 SNAP25 ECT2 MAPK10 MAP2K6 RPP14 SPP1 MAMDC2 EYA3 BOD1 PGD UHRF2 USP8 UBE2T PDCD6 MAT2B COL16A1 DGCR6 ETV4 CLU ILDR2 COPS2 CBLB MRPL39 UTP15 MILR1 PCYOX1L CFH GSAP ORAI2 ZNF274 APLP1 SCN5A RCAN1 CPNE2 MASTL FRMD3 NOS2 FAM219B ECPAS ENOPH1 H3C6 HOXD9 SLFN12 RUFY1 PRDM1 HOOK2 OSCP1 AHCYL1 TGFBR3 C5orf24 TXNRD3 HDHD5 KCND3 SOX12 MAFA TXLNB POLD2 LOC102723553 CD24 GDF5 NET1 KPNA5 MAN1C1 PDGFA RPRML RGS10 FGF1 TRAPPC6A OLIG1 ADPGK PLXNB1 MAGED4 CREB5 PRKG1 ID3 CASK TMEM178A COL27A1 CAT RNF180 LAMTOR3 ETFBKMT TOR1AIP2 DSCAM RBM47 KIF9 DYNLT5 BRWD1 VCAM1 NRBF2 TRIB3 STAM DTNA MAP4K4 TMT1A INTS13 GAS7 HSPA12A FBXO45 NRXN3 SLC35H1 TMEM186 SGCD WDR45B CDH5 FGFBP3 STX1A PBRM1 ZSWIM8 CAPN5 MYBPH GAL3ST4 SERINC5 SOX21 ZNF91 BRD7 RUVBL2 MSI2 LYRM7 MAN1B1 ITGA9 FAM169A CHRNA7 SULF1 CARD16 ATP5PO PECAM1 SNX33 SERTAD1 FZD3 NPHP3 CCDC47 GRM4 ELFN1 CSTF2T NDUFB11 ACACB RPS14 SCN8A PRXL2B FLNC YPEL2 RNF175 LARP6 MRPS34 ZDHHC14 MGST1 RPL13A CTDSPL2 MMADHC CACNG4 MESD WFS1 ENTR1 DNAJB5 CXCL16 PAQR8 PNMA8A DECR1 MIF4GD ADCY9 VXN MCUR1 ATF6B PCDH17 MAP2K3 MAP4K3 AGBL3 POP5 GK UIMC1 HMGA2 CREB3L4 EHBP1L1 PCDHB15 TPI1 CLK4 SECISBP2L RBM23 SELENOW SNX17 EFEMP2 ZCCHC10 RAB33B ASXL1 SHISAL1 TCEAL5 ACAD8 TSPOAP1 CHD3 SLC35A2 PXYLP1 PRSS16 KLF3 ARPP19 TM4SF1 BAG6 CDC42 CXCL1 AURKB CYP51A1 CEP41 MAPK6 CDC7 COTL1 TMPRSS3 ENKUR TSHZ1 BORCS5 SFXN1 DENND2B NEUROD2 IFNGR2 CDKN1A RAB7B FRMD4B COL3A1 JAK1 FHIP2A MYCL MCM8 MKRN1 MYL12B TPM1 ATP10A CYFIP2 COLGALT2 GTF2H2C MYO1B SLC6A15 SLC35B4 WWP2 CEP152 POM121C LRRN1 DNM1 ZNF346 FANCE BMP2K CHRNA1 COPG1 PDE4C LIN54 STK17A INSYN2A ZC2HC1A ROR1 TNRC6C CHST11 BMERB1 BRD4 HSPA4L B9D2 MED31 MAP7D2 LASP1 CUEDC1 THAP3 CDCA5 TMEM117 CPZ DKK2 ZNF304 TNFRSF6B MRPS30 AAK1 GLIS3 UBL3 TFPI DIMT1 MGST2 S100A10 HNRNPA3 TSPAN6 SLC30A5 ADAM33 LMAN2 CLDN11 HTRA2 SLC25A6 NAT16 PFKP NDUFV3 IGFBP5 NBDY STAG1 IL4I1 OXTR GPR158 PHPT1 ASH1L RIMS3 UTP3 KRT8 DNPH1 KLHDC3 EPB41L4B UBE2D3 SPRED2 JDP2 CCNT2 PSME3IP1 YPEL5 ZNF699 MLF2 ZNF566 CNIH4 GJB1 MRPL36 ALDH4A1 IRX3 REEP2 PRRG1 CRYL1 MRPL13 FAAP24 PRPF40B INTS12 TOLLIP SPC25 HSD17B10 MCCC2 POLR2B USP49 RPL26L1 FASTKD4 HKDC1 PIMREG GATA3 BMS1 MAGI1 MTMR11 MAP3K13 SAMD5 NRM ATF5 KREMEN1 SKIL SPAG4 LRRN4CL SQSTM1 H2AJ PRDX4 ERFE ATP6V0B RPS2 NAGK IFFO2 BAMBI ACBD6 H2AC6 NTM BMP1 CA8 SYNRG ETFB ASXL2 NUS1 GPR19 SPTLC3 SELENOM ZBTB16 GAL FAM114A1 ZNF362 KLHL13 SLC12A7 C16orf46 FBXO17 ECH1 VAT1 ATP6V0E1 SKP1 CDR2L BEX1 MYO5C HIBADH COL12A1 HOXB7 RPL28 BCKDHA PIM2 ITGB8 ZNF676 STEAP3 PCOLCE BTBD7 PDHA1 F2RL3 ITGA6 NIPAL3 ZNF184 SOX30 POLR2L DLD DPP7 RPRM PHKA1 ARL5B DNAJB11 GRHPR LMBRD2 S100B GADD45A PHF3 ALDOC ANKRD26 TTC14 SLC4A4 PLXNA1 NFATC3 CCDC142 BAIAP3 CHCHD10 ZNF365 SLC25A33 CNTN1 IER3IP1 AK6 FOXK2 GPR63 TSKU PWWP2A KIAA0930 TMEM229B ZNF536 MAML1 TRAFD1 ATP2B4 SLC7A7 BACH2 ZNF469 PTN SEPTIN6 TTC28 SCCPDH TUG1 SMC6 FHL1 CSNK2A3 HEY1 KDR BAP1 EFNB2 HSPA9 ACKR3 GAS6 FKBP5 TRIB1 BTG2 MED29 MAGED4B NETO2 PUDP MTSS2 ZMAT4 SACK1H SPTBN1 TMEM26 RRM2 TMEM200C RABEPK GMNN HOXB2 TMEM65 ARHGEF5 MRPL22 ANKLE2 GNB5 NEURL1B SLFN5 ANKRD36C LRIG3 G3BP1 BAHCC1 MRRF SLC22A4 SMC3 ANXA1 EPS8 ABCA2 AKAP8 EBF1 TICRR GFRA1 PDGFD LAMTOR4 GGCT CMIP DPP6 FLACC1 SLC6A6 APOO THNSL1 DNAJC13 COG1 SMC4 KLF15 UBE2E3 FRAS1 KLHDC9 RXRB PHF10 ATOX1 TGOLN2 MAP3K20 UCN MED12L EMC8 MVK FBLN1 LHFPL4 MEIS3 MRPL34 CCHCR1 REX1BD SLC20A1 M6PR PRKAB1 CA2 PRR7 PHB2 RHBDL3 ATP1A1 EDNRA ADH5 SENP2 MME MRGBP CYP26B1 TFPI2 GLTP CRACDL PID1 PRDX1 VCF2 TOX ZCCHC4 CACNB3 TFE3 PPP3CC KLF7 CKS2 JAG1 CSNK1D LTBP4 ZNF578 GNG7 SURF1 ARAP1 FXYD2 EFNA1 MAPK9 SERPINI1 CMKLR1 MVB12B CDC42EP3 NABP1 APRT NADK RAPGEF5 ATIC MSH6 TCEAL7 THBS4 NUAK1 PHEX CHRD NPTX2 DOK6 CYB561 LRRC24 RALGDS FAM120A METRN FAM78A TRPV4 GSTM4 KCTD10 MAPK1IP1L HMGB2 TSLIG3C RUFY3 CTHRC1 MYO1C TMEM9B MAML3 RGS6 FBXO5 ADIPOR2 MED21 MGAT5 RAPGEF3 LRRC8A DNMBP ABCC3 SAR1B KICS2 CCDC74A PLEKHO1 KLHL12 GDAP1 CLN6 ABCA12 FIGN SOD3 RIPOR2 MZT2A NDUFA2 GRIA3 IRS2 MRPS24 TMPRSS5 TSPAN33 NDUFV2 SOX13 RBM22 MID1IP1 CHODL FLOT1 WDR13 CD9 SIAE TNC ZIC2 WDR31 HDLBP TMEM230 POLR3K GEMIN5 MICAL1 PARM1 LITAF PRR5L CNKSR3 NTRK2 SOX9 CMC2 RSL1D1 CHRM3 PLLP ITPKC GPI CD34 KCTD15 PLOD3 SMAP2 CCT6B ELF2 NIF3L1 TUBA1A EPAS1 FNDC3B
Column: 41419_2019_1477_MOESM2_ESM.xlsx-G26_TMZ-Unnamed_0
Caption: Next, we asked which of the transcripts are affected by TP73-AS**1**  SUP table 1

Genes (2183): NEMP2 DUSP26 CENPX ZNF227 ABCA2 MRPL22 USF2 MOCOS FOCAD RFFL SYNJ2 TMEM233 TMEM231 BGN RPL13A GRWD1 PCSK1 MYO1B AMPD2 ZNF469 CNKSR3 PBRM1 WBP1L SULT1A3 DDHD2 FAM169A SRSF6 TEPSIN LAMTOR4 PDLIM5 C8orf88 CSNK2A3 TRIM24 MMP24 AHCYL1 BOC RBMX HEY1 L3MBTL1 CRYAB CDK6 CKB LARP1 MRPS6 FNBP1 H2BC21 PTN OSCP1 RTEL1 CALCRL CDCA5 MELTF CTBP1 ACKR3 PDPN IL6R AGO2 RAMP1 ATN1 TBXA2R LRRC4C LRRC8A ARL6IP5 MEIS2 CDON JMJD1C LASP1 MYCL AFAP1 POLR3K GPR158 DLD SEMA6B CYBC1 CHCHD10 ATXN1 MPHOSPH6 AZGP1 MACROH2A1 IARS2 MFHAS1 NDUFS2 MCCC2 GPRC5B CACNG4 SHF HSPA8 CPZ STAM SMYD3 STEAP3 BTBD19 NUDT6 NHLH2 NDUFA9 BICD2 UTP3 DSE GRM4 FRMD3 TKT LATS2 ZNF644 IFFO2 NAALAD2 ARMCX2 UTP15 ENPP1 IRX3 CCDC186 MAGED4B ZC2HC1A FIBCD1 PRELID1 SNX10 GAL3ST4 SLCO5A1 SLC35B4 NPAS3 CSNK1D PWWP2A EEF1AKMT1 DARS1 CFAP97 TCEA1 CNR1 PLEKHM3 TP53I11 CUEDC1 TJP1 CCND1 PLAUR DNASE1 CPEB2 CA8 IQSEC1 BAP1 CSTF2T ZNF790 SP100 DOCK6 HSPH1 EYA1 CAMLG NUDT10 DCAF7 EFNA1 GIGYF2 KPNA5 HERC1 PUDP CAPN10 TRAPPC6A GFPT1 ZNF496 NHERF2 GOLGA3 CCT5 ENOPH1 KCNMB4 PLK3 DNAJA2 BCL11A TTC28 CPVL CCDC28B CDH2 CMKLR1 TNFSF13B IL15RA ACSS1 TMEM47 CYTL1 PAX8 RNF130 MED29 CA2 SCAMP2 GNB5 FAF2 GGACT SLC30A5 MRPL32 ARHGEF4 KDR DIMT1 CRLF1 HOOK2 RABEPK CH25H SOX21 CNDP2 IGF2BP2 PTPN9 PRKAB1 ARHGDIA COL26A1 LSM10 PGF CHD6 MSH6 P4HTM NDUFS4 THAP3 MND1 MTREX IFT74 ZNF423 KIF9 SMARCD3 F2RL3 DPH5 ID3 COL9A1 ATIC PHKA1 NNMT SOX9 TMEM178A ERFE LMAN2L CENPS MAP7D2 PCYT1B LIMS1 SNRNP200 CCNT2 ABCB1 AGBL5 WNT3 RAB15 TMT1B SETD1A SLC41A2 VXN EFNA5 KIAA0930 FABP7 THAP11 PRRC2C PLEKHO2 KAT2B SLC7A7 TSPYL1 SCN5A CMC2 NDUFS6 MYL12B ZNF622 HECA NEURL1B COMMD4 MYBL2 POPDC1 WWC1 ETV4 OLFML3 ARRDC4 GALNT6 TXNRD3 OLIG2 GCSH C1orf198 RASD1 ATP6V0B GABBR2 ZNF436 ACTG1 ATP6V1E2 DNAJC9 NPRL2 BEX1 CCHCR1 MYH14 SIDT2 NADK NDUFS3 SDHC IFNGR2 KCND3 WDR31 SYNRG CBLB ZNF431 MAGEH1 VPS52 NOP16 PNMA8B TFDP2 PCDHB7 SH2B3 EIF2AK2 TXLNB RPRML TOP3B CALM2 PON2 RBM47 KIF21A KYAT1 RIMS3 FHIP2A CREG2 SCCPDH CABP7 RPL28 PIGA STX16 MGAT5 TXNDC15 ECPAS ZNF584 TCF20 NUDT16L1 HIVEP3 SIPA1 APTX TMEM161A TLR4 MRPS30 GAL ARPP19 MGST1 BASP1 MSANTD3 ACACB ELMOD1 POM121C CFAP263 CXXC4 GTPBP10 DOK6 PTPRZ1 FREM1 MAST4 CAMK2D RBM24 AAK1 FGFBP3 WDR41 DPF3 PHB2 ZNHIT1 TBC1D9B HLX DEK NPHP4 BAMBI TROAP BICD1 MRPS34 ZWILCH AIMP2 CBR4 SIRT2 MRPL39 LRBA MAP4K3 CFH FEZ1 FGF1 ARAP1 MRPS33 ALDH4A1 SERPINI1 ACAD8 TMEM267 CIMAP3 EGR3 MFAP4 SLC6A15 NEO1 TMEM214 RPL34 FUT9 PID1 FLOT1 IRX1 COL6A2 TIGAR RAB40B GRID1 UNC5B PPM1L LARP6 ADM RRM2B CEBPA SLFN11 PLXDC2 RAB23 MTUS1 COX18 TMOD1 IDH3B TOX BAX MAF HIC2 SLFN5 TLE3 COG1 FRMD5 UCN PITX2 KIDINS220 SELENOW GNPDA1 NUP62 PPP1R14C TMEM59L CSTF3 ZNF292 RPS19 KLHDC8A ELOB CCT8 AUNIP DUSP2 AKT2 PKP4 APOO ABCC3 OXA1L SOX30 MAP3K13 MRPS24 COL6A3 CREBZF CHRM3 GABARAPL2 COPG1 SLC37A1 CAPS PLXNB1 PNMA8A GORASP2 PCDH1 SPPL2A PDCD6 ADSS2 WASF2 EIF4E LTBP4 SLC6A6 ROBO4 ABCA12 H2AC6 CIT ZFAND2B ZNF10 BACE2 CAVIN2 STAG1 NTNG2 MAPK6 GJB2 PDGFRB SAT1 RXRB GOLPH3 MMADHC ATP2B4 KCNK6 GPS1 SEL1L3 ZMAT4 TOR1AIP2 EBAG9 ITGA2 KDM5A AKAP8 MAGED1 HHAT MAPK10 SERPING1 CEP41 LHFPL4 TRMT13 PRMT1 NEUROD1 ZNF331 CCND2 EMC8 MAGOHB NDUFV2 CCT6B ASXL3 RAPGEF3 FBLN1 MANBA TMT1A CYFIP1 TXNRD1 DDB2 LYSMD1 COXFA4 ZP3 GAR1 GLI2 SLC25A18 NMNAT1 SPRED2 UBFD1 UIMC1 CHODL WIPF1 ENDOG DDAH2 MCUR1 NAT14 TUBA1A ZNF480 APLN MGAT5B PCYOX1L FUT1 APOLD1 ASXL1 BORCS5 HSD17B8 PABPC1L LRRC24 MRRF PCOLCE KLHDC9 FGF13 STK17A BCL2L11 TUBB4A NIN SPTLC3 TERF2 POLD2 NEK6 SH3BP2 MAN1C1 ACLY TUBGCP5 RBBP7 AUTS2 PIM2 FAM156B TGFB1 CDKN2C CDK12 TRAF3IP2 PSMD8 SDHAF1 CUZD1 DYNLT3 FOXP2 UTP11 RPE ADIPOR2 FBLIM1 ATXN3 ENC1 NBPF9 TRIM44 COL5A2 TMPRSS3 ARL5B MRPL36 NTM TTLL12 PLCXD3 ATOX1 NGFR C6orf47 MED6 PLEKHA4 C1orf226 PPP3CC FASN TMEM200C SYT11 CDC5L HSPA4 NEBL MON1A EML2 MAP3K11 MED12L FAM219B FZD1 IRS2 GLMP TUSC1 ERVK3-1 DOCK1 TAGLN2 SASS6 SYPL2 BMS1 BAG6 HOXB7 PPL NAPEPLD VCAM1 LMAN2 SAPCD2 FADS1 VEGFA ALKAL2 TRAPPC10 NQO1 RARRES1 MTF2 RBM3 LETM1 IKZF5 ZNF418 SH3BP1 COL5A3 DAB2IP TNFRSF1A ATP5PO PRR7 MZT2A ARSI NUP210 BTBD7 CIPC TRAPPC2B RBM12B EN2 RIN2 FAAP24 SELENBP1 OLFM1 TFPI YWHAG GSPT1 CLMN CRIPT STK32B PRDM1 S100B FAM120A HNRNPA1L2 ZCCHC4 MID1IP1 SPP1 NIBAN1 SURF1 SH3RF1 TRMT10B CCPG1 KRT8 GOLGA6L9 CYB561 IFT38 SMIM1 SYPL1 HNRNPA3 MED30 BBS7 GNG7 BCKDHA DMXL2 TSHZ1 PHF3 ADGRL3 ERRFI1 ATP5MJ ZCCHC10 PLAGL2 SPTLC2 YPEL5 MIF4GD SKIDA1 ZIC2 IGFBP7 S100A10 DHRS7 ITGA1 TAPBPL TNFSF13 SYT7 POSTN SEMA4F FOXP4 IGFBP2 ZFP62 NSA2 PLPP1 CPNE8 IER2 ALDH3A2 RCN1 SMIM15 MRPS10 PPFIBP1 PTGS2 IL1B CEP70 PNMA6A CHCHD2 RPS6KA1 WFS1 STOX2 MIPEP HINT1 DEPDC7 DNAJB14 DEPP1 GAP43 COX7C ABCA3 SRPRB TSPOAP1 PSMG3 NCOA1 WNK3 TMEM229B DCTN5 PARD3 MORN4 MT2A DMAC2 CIAPIN1 NAP1L2 RAB7B CRB2 BMF ARFGEF3 TANGO6 PRR5L NRXN3 CIAO1 SENP2 POM121 TMEM117 RSL1D1 TNIK ECH1 ACTL6A TCTN1 SRI ADAM33 NHERF1 CDH11 ZDHHC14 SLC44A3 RGL2 MMP15 PPP1R26 BBOX1 HTRA3 RUNX1T1 KREMEN1 WNT5A TACO1 P4HA1 FIGN ARFIP1 MYL9 ENKUR LITAF DUSP5 SALL4 ZNF578 JAK1 NDUFB11 TMPRSS5 NADSYN1 NHP2 CLU NME1 NR2C2AP SERPINF1 CDC42 CACNA1A RAPH1 ATP6V0E1 MAPK9 LCA5L SLC35A4 GPC1 ECM1 ATG4C KCNJ6 EXOSC9 NAA15 IL10RA BAZ2B FREM2 GSTM3 NACC2 CITED1 GGCT ETFRF1 HSPA5 PIGG ORAI2 DYNLT5 CRELD2 PDGFA SORL1 NTN4 TMED2 PDZRN3 SLC20A1 HS3ST3A1 HDLBP ATP10A PIP4K2A RCHY1 STK38L CHD3 HOXB2 TP73 TRAFD1 TCEAL5 CSNK2A1 VDAC1 TRPV4 ETFBKMT TNC MCM6 ADGRG1 SLC35F6 IQCK NIPSNAP2 ZNF699 ABR COTL1 ZNF48 STAMBPL1 CPE ZNF287 ELF2 MYO5B ITGAE PRKAG2 RAB3B CBX1 MYO5C NINL SLC7A3 BAHCC1 UBE2D3 NOS2 RAB10 XPO1 INSYN2A LMCD1 ROBO3 MOB3B PHLDA3 BACH1 CDC42EP2 COQ2 NABP1 PLEKHG2 GSTO1 STMP1 LMBRD2 NPHP3 HNRNPUL2 EPHA3 ASS1 MTCH2 FRMD4B CROCC TPM4 ITGB1 DTWD1 B9D2 HMGCR LEMD1 MT3 RRP1B NUDT11 KICS2 TBCD FSTL1 HDIP1 TMCC3 PHF20 SERTAD2 SLC25A6 TTC31 PLEKHO1 ROR1 TMEM130 POP5 MGST2 CREB3L2 DMRTA2 GPR161 PDGFD COL12A1 GADD45A MLF2 LYRM7 MSI2 LRIG3 LRRFIP1 FAM20C SLC27A5 TMEM9B PSMB4 RPS2 PSMA5 XPO7 CHST11 UQCRQ VCF2 PLD5 ATP5PB UBAC1 SLIT3 CLMP NOP10 DNAJB1 YY1 AVL9 MED31 SLC35H1 RGS6 CEP152 CARD9 TMEM39A CEP72 CRYL1 BBS2 BAIAP2 MRPL24 PRKCZ BMERB1 RGS9 DCTN4 ANKRD36C CKS2 RGPD6 METRN MSX1 MRPL13 EHMT2 HABP4 ARL4A HLA-F BZW2 USP27X HK1 GYG2 TBC1D20 VPS26B KIF5B GPT2 NECTIN1 MYBPH FOXL2 MTHFD2 CKAP2L SGCB ADAMTS14 THRB MILR1 HPS1 RUFY1 NUAK1 UQCC2 EEF1A2 EEF1AKMT2 TFE3 PITX1 RCC1 ATP6V1A C4B SLC52A1 SHISA6 BHLHE40 NAE1 TSPAN6 TRIB1 CELSR2 GEMIN5 LIMD1 PRC1 SPRING1 PPP1R9B WNT5B LZTS1 TSN EPS8 CARD10 RAB3GAP1 TPI1 DIPK2A SDC2 RGS16 BOD1 USP49 MAB21L2 MGST3 HOXB4 SOD1 MRPS12 CBFA2T2 CHRNA7 TMEM147 DCAF6 TFAP2A TMEM38A UBE2T NDUFV3 POLA1 SPATS2L EID2 RBFOX2 F3 LPL ZNF106 SLC27A3 GAPDH ASH1L CDH5 ZNF268 MTRR CDKN1A CA11 ENTR1 PLPPR5 DUSP7 PTTG1 ATF5 HECTD4 FAM43B UBD SPC25 LIN7A ZFTA SNX17 FLNC GCC2 SACK1H PCDH17 PRTG DKK2 PPP1R18 H3C6 BBC3 SCAMP1 LYST CCL7 PTPRJ SIL1 SLK WNK1 CMPK1 CADM1 GDAP1 RNF175 PANK2 PTPRA TYW5 ISLR2 ARL6IP6 TASOR2 PLLP ARL5A TM7SF3 NDUFB4 COL5A1 DNMBP BARD1 ARID1B ECI2 MXRA7 C16orf46 TBCA PDE4C TMOD3 TXNDC17 PCDHGB2 ILDR2 EPHA5 PLEKHG4B SAR1B EDEM3 FNDC3B STRADB BTF3 FBXO5 CREB3L4 SLCO2A1 CHRNA9 FANCE ADAMTS4 KCNJ3 RND1 GALNT7 TCEAL7 SOS1 ARHGAP25 RUMY1 UNC5C ARHGAP9 GPD1L ZNF592 YPEL1 KIAA0040 PTBP2 DCTN1 STON2 KLHL13 ARPP21 IER3IP1 FRAS1 CCZ1 MTA3 CHMP3 SNRNP27 CLMB BLVRA HARS2 NPR2 GRIN2B CLDND1 ZNF766 RNF11 PSMB1 ST8SIA1 BPGM CADM3 NRARP TFPI2 NKD2 CHRNA1 PTPRG PAPSS2 MINAR1 MGME1 GLIS3 ADAM19 RPS29 METRNL ATP8B1 PCDH19 NOG EFEMP2 PAFAH2 ACAP2 MRPS2 POLE NDUFAF8 CYP51A1 FRG1 CIITA UBAP1L HSPA12A FBXO32 GSE1 CCDC14 KLC4 PSMB10 ARMC10 CXCL16 FKBP9 H2AJ RUVBL2 RPRM REX1BD NOP9 TGFBR3 NELFCD OGFOD3 TPRG1L DPP7 HMGXB3 SYCE3 NTAN1 FOSL2 ESF1 SCD5 ZSCAN1 SMAD3 UHRF2 NTRK3 SOWAHC KCTD14 PABPC4L HNRNPAB ITGA6 MAP2K3 CMTM8 CLINT1 IQCE IRGQ PCDH18 IAH1 AK6 BEGAIN PPP2R2B ERC1 MOB1A CSNK2A2 GLTP VAT1 SMC3 AATF VPS8 NETO2 HIGD1A MITF VAX2 MYO9A GSTP1 ZNF761 ZNF497 FEZ2 AFAP1L2 SPIN3 SMAP2 MRPL34 PRDM8 RADIL TUBB6 OLIG1 IL4I1 TCIM FAM114A1 LRRIQ1 MRNIP BTG2 PCSK1N RBM22 MICOS10 MRPS18A DHCR7 ZC3H12B SERTAD1 ZSWIM8 LIN54 RAB36 PPP2R5A MVK RNASET2 SELENOM ZNRD2 GSTM4 RNLS UACA SIAE NDUFA2 PODN CIB2 SLC22A4 IL4R DECR1 GGCX SDHB BRD7 SRD5A1 CSK ATP6V1B2 LRR1 ZNF514 GK SNX16 HIC1 UBE3C PRXL2C ZNF267 MVB12B PPP1R3F LETM2 HCCS COPS2 KCTD1 PKD1 GALNT4 GEN1 CCDC142 TXNDC9 TMEM50B RXRA FAM168A EFNB2 ALDH5A1 MTSS2 HMSD SKIC2 KATNAL2 ELAC1 QSER1 PLXDC1 CNIH4 GLCE ECT2 ZNF304 CAT MEGF9 MRTO4 RPS6KA5 TTC14 BDKRB1 WAS PHF10 RMI1 WDR45B RBFA PIR MTPN PIMREG GAS6 RCAN1 NUS1 TMEM65 OTUD7A PRKRA KIAA1549L TIMCC FAM133A PALMD PHPT1 C9orf78 ANKLE2 THBS2 MLYCD RAD54L ITGB4 HOXD4 BMP2K ARL2BP SEC14L1 RETREG1 MKRN1 TPST2 RASSF4 MAMDC2 NUP153 PDHA1 LPCAT1 MRPL50 HECW2 CCN1 SUPT7L INTU TNNT1 TNNI3K M6PR MESD KLHL2 SPTBN1 RPL13 SOX13 IL6 GRAMD1B MREG TPPP3 OSCAR INTS12 RASL12 NFATC3 RGCC MDM2 LYRM1 FASTKD4 PODXL CPNE2 SMC6 HDHD5 HSBP1 FOXJ1 EID1 PLS1 SGCD SOD3 PALM EFHD1 MICAL1 SYNCRIP ANAPC11 TMEM186 PAQR8 ZMAT3 VDAC3 DGKD ACADM CHRFAM7A DOCK10 SNAP25 AK3 ANP32B AFF1 THNSL1 PIPOX KAT6B ADCY9 UFSP2 ABTB2 DCC HSPA9 C1orf54 OGA ARVCF SENP1 UBE2O HSD17B10 CAPN5 DUT ICE1 SCN3B GRIK2 INSM1 ANTXR1 ACBD6 TSKU ITGB8 WRAP73 ASXL2 CLIC2 MOSPD2 GABBR1 RCOR2 CYFIP2 COL27A1 CMBL SPARC ENPP5 SDHA GBA1 RHOF THBS4 DGCR6 NXN ZNF714 CTHRC1 LONRF2 SLC12A6 ITPR2 RAB8B GCNT2 UQCR11 RUFY3 KCTD9 ATAD3C SOX12 LAMTOR3 NES RBMS1 LGALS8 RAPGEF5 UGCG POLR2L MAML1 CHRD NUPR1 NPM1 TRIM7 RHOB STK40 BRD4 ERGIC1 COX4I1 PFKP KHSRP DTNA FN1 BRWD3 SYT12 LIMS2 CASK HADH PYURF IRS1 MASTL GTF2H2 RNF157 NUMBL ATP6AP2 GPR37L1 PIK3C2B ZNF184 TOMM7 BRD2 ACAT2 CXCL10 XPO5 OXLD1 RAMAC PLOD3 SEC61B ZNF362 MAML2 MTFR1L NDUFB2 PDE8A LARS1 ZNF566 RPL17 FKBP5 ACP6 AGBL3 GRB10 SKIL CHKA MED7 ANKRD36 SCG3 ALMS1 JAG1 GATA3 MYORG KRABD5 FDXR TRAK2 KRCC1 LOC102723553 CDK20 HOXD9 NDUFA3 POU2F1 MCFD2 VAV2 SYNJ1 SENP5 SALL1 SLC25A33 CRYBG3 USP8 COL11A1 CMIP PARM1 TRIM4 SYK DNAJB11 LPP ZKSCAN1 ITPRIP TNFRSF6B TRIOBP DCXR COBL SLC12A7 TSHZ2 GRM2 ATP6V1G1 HIPK3 DCDC2 SLAIN1 TEAD3 SERPINE1 ELAVL2 FAM78A SCN8A BMP1 TICRR LOXL1 CNPY3 ATP1A1 MAP4K4 PRDX1 DENND2B SKP1 ZDHHC23 FXYD2 HKDC1 COL3A1 GALNT18 TMA7 PNPO NPAT RNF180 EBF1 BAIAP3 FLACC1 LRRC10B ACAT1 KLF15 CRACDL ACOX1 CHSY1 ADH5 CLDN11 GOT2 ICAM1 TRIO HSPA4L LSAMP THEM4 ALDH1A1 KLF3 MAOA DPP6 SUB1 USP20 KGD4 PML PHRF1 CHI3L1 TRAF5 RARS1 GAS7 CCDC120 PRPF40B MCRIP1 KCTD15 SP1 OXTR TXN YPEL2 KLF6 TMEM221 ACVR1 ST8SIA2 KANK2 PAMR1 SLC1A3 PTPN14 C14orf132 ITGA9 EYA3 ANKRD13A NFE2L3 PSMA2 EHBP1L1 MRPS25 BCAT2 FZD3 SELPLG MYLIP BUB1 MIPOL1 FNIP2 PYCR1 ROCK2 PCDH9 CCDC47 NNT EBP FGD6 NRBF2 ISY1 CDR2L EPAS1 JAZF1 MRPS27 SYNPO EGR2 REEP2 CACNB3 TGFBR1 SIRPA DENND5B LRP4 DEDD TUBB SVIL DZIP1L CCT7 SRSF9 ADNP CCDC88A GPANK1 EID2B BCCIP COL16A1 TNFRSF9 AFDN DTD2 ABCF1 GABPB1 NLGN4X ARHGEF2 PTK2 CX3CL1 GPM6B CXCL1 UBE2J1 INCENP MAT2B PDAP1 ASAP2 DNAJB5 CSF1 CNIH1 TXNL4A EN1 PTGIR FAM162A TMEM98 STAM2 PBX2 CRIP1 DNM3 PSME3IP1 DCLRE1C RAB33B BMP4 CCNL1 ZNF395 UBL3 CFI ZDHHC7 FBXO45 TNFRSF10B SOHLH2 TAF1B TMED9 CXorf38 TMEM74 NRM PJA2 NTRK2 STPG1 PRKAG1 NRP2 CTSO SUSD1 TOPBP1 SEMA3B SAMD5 CDC7 TNRC6C GATB IL20RA ZNF428 GSAP FNDC5 PDCD10 OXSM CLK4 UBQLN2 LOXL2 VWCE PKIA GRIA3 EMSY VSTM1 LRRK1 PTPN13 TMEM80 GMCL1 MTRES1 KLHDC3 C4A MINDY2 PRSS35 TPRKB PSME1 HSDL2 RFLNB IRF2 PLAA EP400 KLF7 CASP8AP2 RGS10 WAPL SYNJ2BP BCL2L13 KLHL42 TMEM120B FOXO1 ZNF274 STRAP NOP2 MAOB LRP8 PRXL2B TSPAN18 PRSS16 ANAPC5 PLSCR3 ADPGK POU2F2 PCBP4 RBBP5 NCAPH HR UBE2H ALDH3A1 B4GALT5 PLCG1 TRAP1 TGM2 KATNBL1 THG1L TLNRD1 MNS1 RPS5 MFSD2A G3BP1 DNAAF11 TSPAN9 SH3RF3 TUFM PGM3 MDH2 SPRYD7 CHST8 MAP3K7 NAGK GALM COX6B1 SLC4A4 KIAA1191 HDGF SLFN12 ZNF91 PXYLP1 MTTP ATF6B PPM1M SYT17 MAP2K7 TENM4 UTP4 GPR19 EGF CDK5RAP2 FAM229B CD70 MID1 PHEX CCDC74A HIGD2A AKAP13 AURKB SPATA13 PDE1C RPP14 WWP2 RFX4 UBE2G2 CYB5D2 BCORL1 ZNF536 MCAM NOL3 ZMYM6 RACK1 CLCN4 FOXK2 CREB3L1 ABCG1 PLXNA1 MYO1C GDF5 WAC FBXO41 ENTPD1 TSPAN33 TIAM1 SMOX OSBPL10 MAP2K6 SLC25A36 C5orf24 TGOLN2 LMBR1 EPB41L4B GUCY1A2 TSPAN13 SCG2 NIF3L1 HINT2 ITGA3 NPTX2 TOLLIP GMNN SEMA4D CTDSPL2 CD24 RAB14 NPDC1 ADGRB2 NOVA1 IFIT2 KIT GCAT SNRPD2 TENM1 PRICKLE2 LRRN4CL OTULINL LINGO2 MGAT3 UBA1 SLC22A23 DNM1 MALSU1 RPL26L1 NET1 LRRN1 CLCN3 LPAR1 ANKRD26 SFXN1 NDP DROSHA SSBP2 CREB5 MAFA GALNT15 NIP7 PDGFB DNAJC13 SECISBP2L SLC36A1 FBL DNPH1 DISP2 MAGED4 PPIL6 BACH2 ANKRD65 EPDR1 RRM2 SULF2 FXYD5 ARHGEF5 MRPS21 PTPRU CNTN1 FAM120C COQ9 SPOPL ITIH5 KCTD10 NSG1 SIPA1L1 ZNF346 LYNX1 NEUROD4 KIF11 PCDHB15 DDR2 KIN RALGDS RPS14 ROBO1 KIAA1755 SLC35F1 SPTSSA CNKSR2 TNS2 ITPKC HTRA2 CLN5 TSLIG3C CLPTM1L RPL17-C18orf32 NEUROD2 MME INTS13 CEND1 BMI1 SLC67A2 HMGA2 ZNF365 CACNG6 SHISA9 NAP1L3 ANXA1 FHL1 PLAT MAN1B1 MXD4 SMYD2 TGFBI PALS2 YIPF4 SEMA7A RBM23 NIPAL3 SLC25A35 TUBB2A CCDC127 TMEM230 SRPX2 SYNGR1 UBE2E3 FBXO17 LRRC73 PPFIBP2 TMEM41A ZNF676 ZCCHC3 SPAG4 GDF6 RIDA CROT DOCK7 SNX33 PGD EIF4EBP2 MYC PLEKHG1 UQCRFS1 SMS PRRX2 RNF213 CCL2 PAQR3 IGFBP3 ELFN1 NDFIP1 MRGBP CCNI GPI DGCR8 BUD23 LMO3 SMIM10L2A INHBE NDUFS5 GJB1 EI24 KLHL12 SLC25A23 TMEM26 NUDCD2 TXNIP PRKG1 ARHGAP11A STX1A GRSF1 CHGB IFNAR2 ANTXR2 BRI3BP IRF2BPL ETFB WDR13 IGFBP5 EIF3K CYP26B1 MED21 DSCAM RPL18 JDP2 MCUB BDKRB2 TWIST1 IRX5 MLLT10 TMEM54 MCM8 DPF1 SH3D19 TRIP4 NINJ1 KATNB1 CHTF8 TCF7L1 MT1X ALDOC PRDX4 SEZ6L2 PTPN12 THOC3 CLCN2 METTL17 GRHPR ASCC3 PITPNA TACC2 MEIS3 MAGI1 YLPM1 MAPK1IP1L KRT18 PRRG1 APCDD1 SLC35A2 VPS4A TNS3 TSC22D4 BIN1 SAP130 GUCY1B1 ILK PTX3 TPM1 CARD16 TM4SF1 MAP3K20 COA8 APLP1 HMBOX1 NAT16 SEPTIN6 IK LYPLAL1 PPA2 CDC42EP3 SEC14L2 EIF4EBP1 GCNT4 TNFSF9 CANX RPS16 TENM2 SLC29A1 B4GALT7 WHRN RHBDL3 CD34 SLC6A8 TIMM50 FLT1 UQCRC2 PSPH SLC43A3 RBPMS2 PRXL2A INSR NELFE MTMR11 SMC4 SDCCAG8 SRGAP3 GPR63 SRC HIBADH ZIC5 COX7A2L GPM6A GTF2H2C CUL7 RNF14 APRT CCNYL1 PARP6 PECAM1 NXPH4 SVBP KCNIP1 LTBP2 LIPG SULF1 AGGF1 HDAC2 RIPOR2 NOAZFP CHRNA3 SQSTM1 POLR2B COPS3 RTKN2 SFMBT2 TRIB3 MAML3 RNF145 COPS7A COLGALT2 HMGB2 PCK1 PDIK1L IFITM2 THOC5 ZNF142 MEF2C CD81 DUS1L SERINC5 MLC1 CLN6 SYTL2 TPPP NDUFAF2 QPRT EDNRA ZBTB16 CD55 BRWD1 SHISAL1 PRPF3 SLC45A1 CHRNB1 POLE3 MPV17L PTPRM STXBP6 CD9 GFRA1 PCYT2
Column: 41419_2019_1477_MOESM2_ESM.xlsx-G26_TMZ-ENSEMBL
Caption: Next, we asked which of the transcripts are affected by TP73-AS**1**  SUP table 1

Paper: PMC6416247 (part 1 of 2)
